Paper: PMC11370013
Gene lists read by software from the paper's tables and supplementary files (Rummagene). Names were converted to human gene symbols, whatever the organism studied; row order is not kept.

Column: 12885_2024_Article_12874.nxml-Table_1-Gene
Genes (5): CBX2, DNASE1L3, EFNA3, SOCS2, TPX2

Column: 12885_2024_12874_MOESM4_ESM.xlsx-1630_DEGs_from_TCGA-LIHC-gene_name
Genes (1606): AADAT, ABCB5, ACAN, ACKR5, ACP4, ACSL4, ACSM3, ACTL8, ACTN2, ADAM11, ADAM23, ADAMDEC1, ADAMTS13, ADAMTS16, ADAMTS18, ADAMTS20, ADCY8, ADGRB2, ADGRE1, ADGRG4, ADGRG7, ADH4, ADIG, ADM2, ADRA1A, ADRA1D, ADRA2B, ADRA2C, AFF2, AFP, AGBL4, AGR2, AIRE, AKAP14, AKR1B10, AKR1B15, ALDH3A1, ALOX15B, ALPG, ALPI, ALPK3, ALX1, ALX3, AMBN, AMH, AMHR2, AMPD1, ANGPTL6, ANKFN1, ANKRD30A, ANKRD33, ANKRD34B, ANKRD55, ANKRD65, ANKRD7, ANKS1B, ANLN, ANO2, AOC1, AP1M2, APELA, APLN, APLP1, APOF, AQP10, AQP8, ARFGEF3, ARHGAP11A, ARHGAP11B, ARHGAP40, ARHGEF39, ARID3A, ARL6IP4, ARX, AS3MT, ASB15, ASB16, ASF1B, ASIC1, ASPG, ASPHD1, ASPM, ASPNAT, ATP13A4, ATP4A, ATP6V0D2, AURKA, AURKB, AVPR1A, AXIN2, B3GALT1, B4GALNT1, B4GALNT2, B4GALNT4, BAIAP2L2, BANF2, BCAN, BCAS1, BCO2, BDKRB1, BECN2, BEST4, BEX2, BFSP2, BHLHA9, BICDL1, BIRC5, BLM, BMP10, BMP5, BMP7, BMPER, BNIP5, BPIFA1, BPIFA2, BPIFB2, BPIFB4, BPIFB6, BRDT, BRINP3, BRSK2, BSND, BTNL3, BTNL8, BUB1, BUB1B, C12orf56, C12orf75, C14orf180, C19orf67, C19orf81, C1QL1, C1QL4, C1QTNF3, C20orf144, C20orf204, C21orf58, C4orf54, C5orf34, C5orf46, C5orf52, C5orf58, C7, C9, C9orf57, CA10, CA12, CA4, CA8, CA9, CABYR, CACNA1B, CACNA1E, CACNA1I, CACNA1S, CACNB4, CACNG1, CACNG4, CALCA, CALN1, CALY, CAMK2N2, CAMKV, CAP2, CAPN11, CAPN13, CAPN14, CAPN8, CAPN9, CARD18, CASKIN1, CASP14, CASTOR2, CATSPERQ, CAVIN4, CBFA2T3, CBR3, CBX2, CBY2, CCBE1, CCDC170, CCDC185, CCDC187, CCDC196, CCDC197, CCDC28B, CCDC78, CCKBR, CCL23, CCL25, CCL26, CCN1, CCNA2, CCNB1, CCNB2, CCNE1, CCNE2, CCNF, CCNO, CCR3, CD109, CD163, CD24, CD34, CD5L, CDC20, CDC20B, CDC25A, CDC25C, CDC45, CDC6, CDC7, CDCA2, CDCA3, CDCA5, CDCA7, CDCA8, CDH10, CDH12, CDH13, CDH16, CDH17, CDH18, CDH19, CDH22, CDH24, CDH7, CDH8, CDH9, CDK1, CDK5R2, CDK5RAP3, CDKN2A, CDKN2C, CDKN3, CDT1, CDX2, CEACAM20, CEACAM7, CEL, CELF3, CELSR3, CEMIP, CEND1, CENPA, CENPE, CENPF, CENPI, CENPK, CENPL, CENPM, CENPU, CENPW, CEP55, CERS1, CETP, CFAP107, CFAP144, CFAP61, CFP, CGREF1, CHAF1B, CHEK1, CHGA, CHGB, CHODL, CHP2, CHRM2, CHRNA3, CHRNA5, CHRNB4, CHRND, CHST5, CHST6, CIB3, CIP2A, CKAP2L, CKB, CKMT1A, CKMT1B, CLCN1, CLCNKA, CLDN18, CLDN19, CLEC1B, CLEC2L, CLEC4M, CLPS, CLPSL2, CLSPN, CLTRN, CLVS1, CLVS2, CMKLR2, CNDP1, CNFN, CNGB3, CNNM1, CNR1, CNTNAP4, CNTNAP5, COCH, COL11A1, COL15A1, COL22A1, COL24A1, COL25A1, COL2A1, COL6A6, COL7A1, COL9A1, COLEC10, COLEC12, COMP, CORIN, COX4I2, COX7B2, COXFA4L2, COXFA4L3, CPA1, CPA2, CPA5, CPA6, CPEB3, CPED1, CPLX2, CPNE7, CPXM1, CRABP1, CREG2, CRHBP, CRIP3, CRIPTO, CRISP2, CRLF2, CRYBA2, CRYBG2, CSAG1, CSAG2, CSAG3, CSF3, CSMD1, CSMD2, CSMD3, CSN2, CSPG4, CSPG5, CSRNP1, CST1, CST2, CST4, CSTL1, CT45A1, CT45A10, CT47B1, CT55, CT83, CTAG2, CTHRC1, CTNNA2, CTNNA3, CTNND2, CTSV, CTXN1, CWH43, CXCL12, CXCL14, CXCL17, CXCL5, CXCR1, CXCR2, CYP17A1, CYP19A1, CYP1A2, CYP26A1, CYP2B6, CYP2C19, CYP2C8, CYP2W1, CYP39A1, CYP4A11, CYP4A22, DACH1, DACH2, DAND5, DAPL1, DBH, DCAF12L2, DCAF4L1, DCAF4L2, DCAF8L1, DCAF8L2, DCC, DCN, DCST1, DCX, DDN, DDX53, DEFA3, DEFB132, DEPDC1, DEPDC1B, DGKI, DGKK, DHRS7C, DIAPH3, DIO2, DIPK2B, DIRAS1, DIRAS3, DISP3, DKK1, DKK4, DKKL1, DLGAP5, DLK1, DLL3, DLX1, DLX2, DLX3, DLX4, DLX5, DLX6, DMBT1, DMBX1, DMC1, DMKN, DMRTB1, DNAH12, DNAH8, DNAJC5G, DNAJC6, DNASE1L2, DNASE1L3, DNER, DNTT, DOCK3, DPF1, DPYSL5, DQX1, DRC1, DRC10, DRGX, DRP2, DSCAM, DSCC1, DTL, DUOX1, DUOX2, DUOXA2, DUSP9, DYDC1, DYDC2, DYNC1I1, DYNLT5, E2F1, E2F2, E2F7, E2F8, EBF2, EBF3, ECEL1, ECM1, ECT2, EDARADD, EDIL3, EEF1A2, EFHC2, EFNA3, EFNB3, EGF, EGFL6, EGR1, EGR2, EGR3, EHD3, ELAVL2, ELFN2, ELOVL3, EME1, EMX1, EN1, EN2, ENPP6, ENTPD3, EPCIP, EPHA10, EPHA2, EPHA5, EPHB1, EPHB2, EPHX4, EPPK1, EPS8L3, ERC2, ERCC6L, ERFE, ERICH4, ERVFRD-1, ERVMER34-1, ERVV-2, ESM1, ESR1, ETV4, EVPL, EVX1, EXO1, EXTL1, EYA1, EZH2, EZHIP, F2RL3, FABP4, FABP6, FAM111B, FAM133A, FAM163B, FAM171A2, FAM178B, FAM180A, FAM240A, FAM3B, FAM81A, FANCB, FANCD2, FANCI, FAP, FATE1, FBN3, FBP1, FBXL16, FBXO43, FBXW10, FBXW10B, FCAR, FCN2, FCN3, FDCSP, FER1L5, FER1L6, FERMT1, FEZF1, FGF17, FGF19, FGF23, FGF3, FGF4, FHAD1, FIBCD1, FITM1, FLNC, FLVCR1, FMN2, FMO1, FOS, FOSB, FOXD2, FOXF2, FOXH1, FOXJ1, FOXM1, FOXN4, FOXS1, FPR2, FREM2, FRMPD2, FRRS1L, FSTL4, FSTL5, FTHL17, FUT2, FXYD3, FZD10, FZD9, G6PD, GAB4, GABBR2, GABRA2, GABRA3, GABRD, GABRE, GABRG2, GABRQ, GABRR1, GABRR3, GAD1, GADL1, GAGE1, GAGE2A, GAL, GAL3ST1, GAP43, GAREM2, GAST, GBX2, GCG, GCM1, GCNT3, GDAP1L1, GDF10, GDF2, GDF5, GFY, GHR, GHRHR, GINS1, GIP, GJA10, GJC1, GLB1L3, GLDN, GLP1R, GLP2R, GLUL, GLYATL1, GMCL2, GMNN, GNAL, GNAO1, GNAZ, GNG4, GNGT1, GP2, GPC2, GPC3, GPM6A, GPR119, GPR158, GPR19, GPR21, GPR35, GPRIN1, GRIA2, GRIK4, GRIN1, GRIN2A, GRM4, GRM5, GRP, GRPR, GSC, GSDMC, GSTZ1, GTSE1, GTSF1, GUCA2A, GUCY2C, GUCY2D, GXYLT2, GYS2, H1-5, H1-7, H2AC11, H2AC12, H2AC13, H2AC14, H2AC16, H2AC25, H2BC13, H2BC18, H2BC26, H2BC7, H2BC8, H2BC9, H3C12, H3C2, H3C8, H4C5, H4C8, HAGHL, HAMP, HAO2, HAPLN1, HASPIN, HAVCR1, HBB, HCN2, HDGFL1, HELLS, HES2, HGF, HHIP, HHIPL2, HIGD1B, HJURP, HMGA2, HMGCLL1, HMMR, HMX2, HMX3, HNRNPCL3, HOXA10, HOXA11, HOXA13, HOXA3, HOXA6, HOXA7, HOXA9, HOXB13, HOXB8, HOXB9, HOXC10, HOXC11, HOXC13, HOXC6, HOXC8, HOXC9, HOXD1, HOXD10, HOXD13, HOXD3, HOXD4, HOXD8, HOXD9, HP, HPDL, HPSE2, HRCT1, HS3ST4, HS3ST5, HS6ST2, HSD17B13, HSF2BP, HSPB3, HTR1B, HTR1D, HTR2C, HTR3A, HTR3B, IBSP, ICAM5, IFITM5, IGDCC3, IGDCC4, IGF2, IGF2BP1, IGF2BP2, IGF2BP3, IGFALS, IGFBPL1, IGFL2, IGSF1, IGSF3, IL17B, IL17D, IL1RAP, IL1RAPL2, IL1RN, IL33R, IL40, ILDR2, INAVA, INHA, INMT, INPP5J, INSL6, INSRR, IQGAP3, IRX3, IRX6, ISL2, ISM2, ISX, ITLN1, ITPKA, KASH5, KBTBD11, KBTBD12, KCNC1, KCNC2, KCNE5, KCNF1, KCNG3, KCNH2, KCNH4, KCNH5, KCNH6, KCNJ6, KCNJ9, KCNK9, KCNN1, KCNN2, KCNQ3, KCNU1, KCNV1, KCP, KDM8, KHDC1, KIF11, KIF14, KIF15, KIF18A, KIF18B, KIF19, KIF1A, KIF20A, KIF23, KIF2C, KIF4A, KIF5A, KIFC1, KIRREL2, KISS1R, KLHDC8A, KLHL34, KLHL38, KLK15, KLK2, KLK3, KLK4, KPNA7, KREMEN2, KRT12, KRT17, KRT20, KRT23, KRT86, KRTAP1-1, KRTAP5-1, KRTAP5-10, KRTAP5-5, KRTCAP2, LAMA3, LBHD2, LBX1, LCAT, LCN2, LDLRAD1, LEF1, LENEP, LGALS14, LGI1, LGI3, LGR5, LHFPL4, LHX2, LHX3, LHX4, LIFR, LILRA5, LIN28A, LIN28B, LINGO1, LIX1, LKAAEAR1, LMO1, LOXHD1, LPA, LPAR3, LPAR4, LPL, LRAT, LRFN2, LRRC1, LRRC19, LRRC26, LRRC52, LRRC55, LRRN3, LUZP2, LUZP4, LVRN, LY6E, LY6H, LY6K, LYG2, LYPD1, LYPD8, LYVE1, LYZ, MAD2L1, MAEL, MAFA, MAG, MAGEA1, MAGEA10, MAGEA11, MAGEA12, MAGEA3, MAGEA4, MAGEA6, MAGEA8, MAGEB1, MAGEB16, MAGEB17, MAGEB2, MAGEB6, MAGEC1, MAGEC2, MAGEC3, MAMSTR, MAP7D2, MAPK12, MAPK8IP2, MAPT, MARCHF4, MARCO, MATN3, MCCD1, MCF2L2, MCIDAS, MCM10, MCM2, MCOLN3, MDFI, MDGA2, MDK, MEIKIN, MELK, MEP1A, MESP2, MFSD2A, MGAM2, MIOX, MISP, MKI67, MKRN3, MMP1, MMP10, MMP11, MMP12, MMP13, MMP3, MNS1, MNX1, MOGAT2, MPZ, MRAP2, MRLN, MRO, MS4A10, MS4A3, MS4A8, MSC, MSH4, MSH5, MSI1, MT1E, MT1F, MT1G, MT1H, MT1HL1, MT1M, MT1X, MT2A, MT3, MTFR2, MTNR1B, MTUS2, MUC13, MUC15, MUC2, MUC5B, MUSTN1, MXD3, MYADML2, MYBL2, MYBPC1, MYBPHL, MYCN, MYEF2, MYH1, MYH13, MYH2, MYH4, MYH8, MYMX, MYO18B, MYO1A, MYOCOS, MYOM2, NAA11, NALF2, NANOS1, NAT2, NAV3, NCAPG, NCAPH, NDC80, NDST3, NEB, NEIL3, NEK2, NELL1, NETO1, NETO2, NGFR, NHLH2, NKAIN2, NKD1, NKPD1, NKX1-2, NKX2-2, NKX2-5, NKX3-2, NLRP4, NMB, NNMT, NOL4, NOTCH3, NOTUM, NOX4, NPFFR2, NPHS1, NPPB, NPTX1, NPY1R, NQO1, NR0B1, NR4A1, NR4A3, NR5A1, NRCAM, NRG2, NRSN1, NRXN1, NT5DC2, NTF3, NTM, NTMT2, NTS, NUDT10, NUF2, NWD2, NXF3, NXPH4, OCA2, ODAM, OIT3, OLFM3, OLFML2A, OLFML2B, OLIG3, ONECUT3, OPN4, OPRPN, OR12D2, OR13A1, OR14J1, OR1F1, OR2B6, OR2H1, OR2I1, OR51E1, OR51E2, OR56A3, OR5H6, OR8A1, OR8D1, OR8G5, ORC1, ORC6, OSR2, OTOG, OTOP3, OTP, OTX1, P2RX2, P2RY12, P2RY4, PACSIN1, PADI1, PADI3, PADI4, PAEP, PAFAH1B3, PAGE1, PAGE2, PAGE2B, PAGE4, PAGE5, PAMR1, PANX3, PAQR4, PARPBP, PAX3, PAX6, PBK, PCARE, PCDHA2, PCDHA6, PCDHB2, PCDHB8, PCDHGA1, PCK1, PCLAF, PCP4, PCSK1N, PCSK2, PDE1C, PDIA2, PDZK1IP1, PDZRN4, PEG10, PERCC1, PGC, PGLYRP1, PHACTR3, PHEX, PHLDA1, PHYHIPL, PI15, PI3, PIF1, PIMREG, PIP, PITPNM3, PITX1, PITX2, PKMYT1, PLA2G4F, PLAC8, PLCH2, PLEKHG4, PLEKHG4B, PLEKHS1, PLK1, PLK4, PLK5, PLPP2, PLPP4, PLPPR4, PLVAP, PLXDC1, PMFBP1, PNCK, PNMA3, PNMA5, PNMA6F, PODXL2, POLQ, POPDC3, POU2AF3, POU3F2, PPBP, PPEF1, PPFIA4, PPP1R14C, PPP1R14D, PPP1R1B, PPP2R2C, PPP4R3C, PRAC2, PRAME, PRAMEF11, PRAMEF15, PRAMEF27, PRAMEF4, PRAMEF7, PRAMEF8, PRAMEF9, PRC1, PRDM7, PRDM9, PRICKLE4, PRND, PROK1, PROK2, PROKR1, PRR11, PRR20G, PRR36, PRRG3, PRRX1, PRRX2, PRSS1, PRSS2, PRSS56, PSAPL1, PSCA, PTF1A, PTGES, PTGFR, PTGS2, PTH1R, PTH2R, PTHLH, PTK7, PTP4A3, PTPRN, PTTG1, PVALB, PVALEF, PXDNL, PYCR1, PYDC1, PZP, QRFPR, RAB3B, RACGAP1, RAD51, RAD51AP1, RAD54L, RANBP3L, RASD2, RASGEF1A, RASGRF1, RASL12, RBM24, RBP2, RCAN1, RCOR2, RCVRN, RD3L, RDH16, RDH8, RDM1, RECQL4, REEP2, REG1A, REG1B, REG3A, REG3G, RET, RETNLB, RETREG1, RFLNA, RFPL1, RFPL4B, RFX6, RFX8, RGS20, RGS9BP, RGSL1, RHBDL3, RHBG, RHO, RHOXF2, RHOXF2B, RIBC2, RIIAD1, RIMS2, RIPOR3, RIPPLY2, RLN3, RNASEH2A, RND3, RNF157, RNF17, RNF183, RNF224, RNFT2, ROBO1, ROS1, RPL10L, RPRM, RPRML, RPS6KL1, RRM2, RSPO3, RTBDN, RTKN2, RTL1, RTL9, RUMY1, RUMY2, RUMY3, RUMY4, RXFP4, S100A12, S100A3, S100P, SAA1, SAA2, SACK1D, SAGE1, SAPCD1, SAPCD2, SBK3, SBSN, SCG2, SCGB1D2, SCGB2A1, SCGB2A2, SCGB3A1, SCGN, SCN1A, SCN4A, SCRT1, SCX, SEMA5B, SEPTIN14, SEPTIN3, SEPTIN5, SERPINA12, SERPINB11, SERPINB4, SERPINE1, SERPINI2, SEZ6, SEZ6L2, SFN, SFRP1, SFRP4, SGO1, SGO2, SH2D4B, SH3GL3, SHCBP1, SHISA2, SHISA8, SHOX2, SI, SIGLEC11, SIGLEC7, SIM2, SIX1, SIX2, SIX3, SIX4, SKA1, SKA3, SLC12A1, SLC17A8, SLC22A1, SLC22A10, SLC22A11, SLC22A12, SLC22A31, SLC22A6, SLC22A8, SLC25A47, SLC26A3, SLC26A6, SLC27A6, SLC2A5, SLC30A2, SLC30A3, SLC30A8, SLC34A3, SLC38A8, SLC44A5, SLC4A11, SLC4A3, SLC51B, SLC5A11, SLC5A7, SLC6A11, SLC6A14, SLC6A15, SLC6A18, SLC6A2, SLC6A3, SLC6A7, SLC6A8, SLC6A9, SLC7A10, SLC7A11, SLC9A3, SLCO1B3, SLCO1C1, SLCO6A1, SLITRK1, SLITRK3, SLITRK6, SLN, SMC1B, SMIM31, SMIM32, SMIM36, SMIM43, SMIM45, SMKR1, SMPX, SNAP91, SNCG, SNX22, SOAT2, SOCS2, SOCS3, SOHLH1, SOHLH2, SORCS3, SOSTDC1, SOX11, SOX2, SOX21, SP5, SP6, SP8, SPAG6, SPARCL1, SPATA21, SPATA31D1, SPATC1L, SPC24, SPC25, SPHK1, SPINK1, SPINK4, SPINK5, SPMIP9, SPOCD1, SPOCK1, SPP1, SPSB4, SPTA1, SRARP, SRD5A2, SRPX, SRRM3, SST, SSTR3, SSTR5, SSUH2, SSX1, SSX3, SSX5, ST6GAL2, ST6GALNAC5, ST8SIA6, STAB2, STAC2, STEAP1B, STIL, STMN1, STMND1, STRA6, STRA8, STRC, STRIP2, STRIT1, STXBP5L, SULT1C2, SULT1C3, SULT4A1, SYN3, SYSRN, SYT10, SYT3, SYT5, SYT8, SYT9, TAC3, TAFA4, TAGLN3, TAL2, TBX20, TBX4, TCF15, TCF19, TCF24, TCIM, TDRD5, TECRL, TEDC2, TEDDM1, TERT, TESC, TESMIN, TEX11, TEX13C, TEX19, TEX22, TEX26, TFDP3, TFPI2, TGIF2LX, TGM3, TH, THBS4, THY1, TICRR, TIGD3, TIMD4, TINAG, TK1, TLCD3B, TLDC2, TLX1, TLX2, TM4SF20, TMC2, TMC5, TMC7, TMEM132A, TMEM145, TMEM150B, TMEM163, TMEM178B, TMEM26, TMEM278, TMEM52B, TMEM61, TMEM72, TMIGD1, TMIGD3, TMPRSS15, TNFRSF19, TNFRSF4, TNNC1, TNNI3, TNNT1, TOP2A, TP73, TPBGL, TPPP2, TPX2, TRAIP, TRAM1L1, TREML4, TRIB1, TRIM16, TRIM17, TRIM31, TRIM45, TRIM50, TRIM54, TRIM59, TRIM7, TRIM71, TRIP13, TROAP, TRPC6, TRPC7, TRPM5, TSLP, TSPAN5, TSPO2, TSPY2, TTC36, TTC39A, TTK, TUBA3C, TUBAL3, TUBB4A, TYR, TYRP1, UBD, UBE2C, UBE2T, UBE2U, UBL4B, UCHL1, UCN2, UGT1A10, UGT1A8, UGT2A1, UGT2B11, UHRF1, UNC13A, UNC5A, UNC5D, UPK1A, UPK2, UPK3A, UROC1, USH1C, USH1G, UTS2R, VASH2, VAX2, VCX, VCX3A, VCX3B, VEGFD, VIPR1, VSIG1, VSIG10L, VSX1, WDR38, WDR62, WDR76, WIF1, WNK4, WNT3A, XAGE1B, XAGE5, XIRP2, XKR3, XRCC2, ZBED2, ZCCHC12, ZFP36, ZIC2, ZIC4, ZIC5, ZIM2, ZNF208, ZNF280A, ZNF296, ZNF300, ZNF385D, ZNF492, ZNF534, ZNF541, ZNF556, ZNF560, ZNF648, ZNF676, ZNF679, ZNF681, ZNF695, ZNF716, ZNF722, ZNF723, ZNF727, ZNF728, ZNF729, ZNF730, ZNF735, ZNF98, ZNF99, ZP1, ZPBP, ZWINT

Column: 12885_2024_12874_MOESM5_ESM.xlsx-the_details_of_104_SERGs-SEs-related_DEGs
Genes (104): ADM2, ALOX15B, AMHR2, ARFGEF3, BIRC5, C1QTNF3, CACNA1I, CBX2, CD34, CDC6, CDK5RAP3, CDKN2C, CDT1, CETP, CKB, CLPSL2, COL7A1, CORIN, COXFA4L2, CPEB3, CSRNP1, CYP17A1, CYP1A2, DAND5, DCST1, DNASE1L3, DOCK3, ECT2, EFNA3, EPPK1, EVX1, FAM3B, FBN3, FDCSP, FGF19, FMO1, FOS, FOSB, FOXJ1, FXYD3, GPR19, GTSF1, HOXA10, HOXA11, HOXA13, HOXA3, HOXA6, HOXA7, HOXA9, HOXB13, KIF5A, KLHDC8A, KLK15, KLK2, KLK3, KLK4, KREMEN2, KRTCAP2, LCN2, LENEP, LY6K, MAPK12, MESP2, MIOX, MNX1, MYBPC1, NPPB, NR4A1, NRXN1, NXPH4, ODAM, PACSIN1, PAQR4, PGC, PKMYT1, PLEKHG4B, PRAC2, PRICKLE4, PRRX2, PSCA, PTH1R, RCOR2, RNASEH2A, RNF157, RTBDN, SH2D4B, SIM2, SIX1, SLC22A1, SLC26A3, SLC7A10, SLCO1B3, SOCS2, SOCS3, SP6, SRRM3, SSTR3, TK1, TMIGD1, TPX2, TRIB1, UCN2, UPK2, ZFP36
